Paper: PMC9533694 (part 1 of 2)
Source: Rummagene, which extracts columns of genes from supplementary tables. Genes are given as human symbols even where the study used another organism, and not in the table's order.

Column: MOL2-16-3410-s011.xlsx-FIR20vsPAR-GeneName
Caption: basal breast (cancer) subtype (LAMC2, TRIM29, COL17A and cytokeratin genes (KRT6, KRT7, KRT13, KRT15)) (**Data S1**)  Data S1. DEMs.xlsx  Click here for additional data file
Genes (504): A4GALT AARD ABCA1 ABCC4 ABCD1 ABCG2 ABLIM1 ABTB3 ACER3 ACP6 ACSL1 ADAMTS9 ADGRG6 ADM ADM2 ADRA2A ADRA2C AFAP1L2 AHRR AK1 AKAP7 AKR1C2 ALCAM ALDH1A3 ALDH3A1 ALMS1 ANKRD18B ANKRD35 ANKRD39 ANKS1B ANXA3 APOL6 AQP3 AREG ARHGAP26 ARHGEF38 ARMCX6 ARRDC3 ARRDC4 ASS1 ATG4A ATP1B1 ATP8B2 B3GALT5 B3GNT3 B4GALNT1 B4GALT4 BAK1 BCAS1 BCL2 BCL6 BCORL1 BDKRB2 BHLHE41 BIK BMPR1B BRAF BTC C14orf132 C19orf33 C1orf115 C1orf116 CA12 CACHD1 CALCR CAMK2D CAPN13 CAPN2 CAPN9 CAPS CAST CASTOR1 CAVIN1 CCDC171 CCDC85A CCN5 CCPG1 CD109 CD320 CDKL4 CEACAM5 CEACAM6 CEMIP CENPV CEP126 CEP72 CERS4 CFAP161 CFAP92 CGNL1 CITED4 CLCF1 CLDN15 CLSTN2 CMTM8 COBL COL17A1 COX6C CP CPAMD8 CPAP CPD CRABP2 CRAT CRYBG3 CSGALNACT2 CTSF CTSZ CXCL12 CYFIP2 CYLD DBR1 DCBLD2 DCX DDIT4 DENND2C DIPK1B DLG2 DMGDH DNAI4 DNAJC19 DOCK11 DOK1 DRD1 DTX4 DUSP10 DUSP11 DUSP4 EFCAB6 EFHD1 EFNB3 EGFR EHHADH EIF2B2 EIF3CL ELAPOR1 ELL2 ELP2 EPB41L4A EPB41L5 EPHA3 ERBB4 ERMARD ETV5 FADS2 FAM174A FAM178B FAM234B FAT4 FBN1 FBN2 FBXO32 FCGRT FGF13 FIGN FLACC1 FLRT3 FMO5 FN3K FOXRED2 FREM2 FRMD4A FRMD4B FUT9 FXYD3 GALNT18 GCNT1 GCNT4 GDAP1 GDF15 GDPD5 GGT5 GJA1 GLRA3 GNB4 GPC6 GPR176 GPR37 GPRC5B GSN GUCY1A1 HDAC9 HDX HELB HERPUD1 HFE HIGD1A HIVEP3 HLA-DQB1 HLA-DRB1 HLA-DRB5 HMCN1 HOXA13 HPGD HS3ST3B1 HS3ST5 HS6ST2 HSPB8 IFI30 IFIH1 IFT70A IGFBP3 IGFBP5 IGSF1 IKZF2 IL1R1 IL4R IL6ST INHA INHBA INSYN1 IRX3 ITPRID2 JPH1 KCND3 KCNE4 KCNH1 KCNJ3 KCNK12 KCNK15 KCNK2 KCNQ4 KIAA0825 KIAA1549L KLF3 KLF5 KLHL29 KRCC1 KRR1 KRT13 KRT15 KRT4 KRT6A KRT6B KRT7 KRT81 KYNU L1CAM LAGE3 LAMB1 LAMB3 LAMC2 LFNG LIF LIN7A LIPH LOC102723750 LOC107985567 LOC728743 LOXL1 LOXL2 LRIG3 LSAMP LTBP2 LYPD3 MAK MALL MALRD1 MAP1B MAP3K8 MAPK13 MBP MCOLN2 MGAT5B MID1 MITF MKRN2OS MME MMP16 MR1 MST1R MTURN MUC16 MUC5B MVP MX1 MYC MYO16 N4BP3 NANS NDRG1 NDRG4 NEK6 NES NFKBIA NFKBIZ NKAIN1 NPAS2 NPNT NPR1 NPY1R NR4A1 NR4A2 NREP NRP2 NRXN3 NSA2 NT5C NTN4 NTSR1 NXPE3 OAS1 OASL OPN3 OTULINL OVCH1 P2RY2 PACSIN1 PARM1 PARP14 PARP9 PARVB PCDHAC1 PCDHB5 PCED1B PCSK2 PDE10A PDLIM5 PDZD4 PER1 PGM2L1 PGM5 PITX1 PKIB PLAAT3 PLEKHG1 PLXDC2 PLXNA2 PLXNA4 PLXNB3 PMP22 PPARG PPFIBP2 PPM1K PPP1R9A PRDM1 PRKG1 PRR15 PRXL2A PSCA PSD3 PTPRH PTPRM RAB11FIP2 RAB27B RAB31 RAB37 RAD54B RAMP1 RAMP3 RAP2B RASGRP1 RDX REEP2 RFTN1 RGS16 RGS22 RIMS1 RIMS2 RIMS4 RIOX2 RIPK4 RMP64 RNF144B RNF150 RNF7 ROBO1 RTN4RL1 RUBCNL RUNX2 S100A16 S100A8 S100P SAMD12 SAMD9 SASH1 SCAMP5 SCIN SCNN1A SELL SEMA3A SEMA3D SEMA4C SEMA5A SERPINB5 SFMBT2 SGCE SGCG SGPP2 SH3PXD2A SHH SHISA2 SIGLEC15 SKIDA1 SKOR1 SLAIN1 SLC16A7 SLC22A15 SLC25A46 SLC2A10 SLC2A14 SLC39A6 SLC6A14 SLC7A5 SLC9A2 SLC9A4 SLCO4A1 SLIRP SMARCD3 SMIM10L2A SMIM5 SMPD3 SNX33 SOCS3 SORCS1 SOX11 SOX2 SOX21 SOX9 SPATA33 SPATS2L SPOCK1 ST6GAL1 ST6GALNAC2 STAT6 STC2 STMN3 STON1 STS SUB1 SULF1 SYBU SYK SYNPO SYNPO2 SYT10 SYT12 TACC2 TATDN1 TCP11L2 TENM3 TERB1 TET1 TEX14 TFF1 TFG TFPI TGFB2 TGFBI TGM2 THAP9 THRA THRB TIPE1 TK2 TLCD5 TMEM121 TMEM198 TMEM255A TMEM265 TMEM94 TMPRSS13 TMPRSS4 TMT1A TMTC1 TNFAIP2 TNFAIP3 TNS4 TP63 TRAK1 TRANK1 TRIL TRIM2 TRIM29 TRIM38 TRIM7 TRIM71 TRIM72 TSPAN1 TSPAN12 TSPAN6 TTC7B TXNIP UBE2E2 UBL3 ULBP1 VGF VIPR2 WIPF1 WLS WNT11 WWP1 YARS2 YPEL2 ZBTB26 ZCCHC10 ZNF189 ZNF385A ZNF462 ZNF608 ZNF654 ZNF827 ZNF836 ZNRF2

Column: MOL2-16-3410-s011.xlsx-FIR20vsAMC-GeneName
Caption: basal breast (cancer) subtype (LAMC2, TRIM29, COL17A and cytokeratin genes (KRT6, KRT7, KRT13, KRT15)) (**Data S1**)  Data S1. DEMs.xlsx  Click here for additional data file
Genes (695): ABCA1 ABCC2 ABCC3 ABCC4 ABLIM1 ABTB3 ACER3 ACOT11 ACP6 ACSL1 ACYP2 ADAM19 ADAMTS7 ADCY1 ADCY5 ADD3 ADGRF4 ADGRG5 ADM ADORA1 ADRA2C AFF3 AHRR ALDH1A3 ALDH3A1 ALDH3B1 AMIGO2 AMPH ANKRD18B ANKRD24 ANKRD35 ANKRD39 ANKS1B ANOS1 ANXA6 APOL2 APOL6 AQP3 ARHGAP19 ARHGAP26 ARHGAP33 ARMC9 ARMCX1 ARMCX2 ARMCX4 ARRB1 ARRDC3 ARRDC4 ARSJ ASPH ASRGL1 ASS1 ATP2B4 ATP6V1B2 ATP8A1 B3GALT5 B3GNT3 B4GALNT1 BBC3 BBS9 BCAS1 BCL2 BCL6 BCORL1 BDH2 BDKRB2 BHLHE40 BHLHE41 BIK BIRC5 BMF BMP8A BMPR1B BRCA2 BRWD3 BST2 BTC BTG2 C1orf116 C3 CA12 CALCOCO1 CALML5 CAPN13 CAPN2 CAPN9 CAPS CASD1 CAT CAVIN1 CBLB CBY2 CCDC40 CCDC69 CCDC74A CCDC85A CCL28 CCN5 CCNG2 CCPG1 CCSER1 CD109 CD44 CD55 CD59 CDAN1 CDC20 CDC42EP3 CDCA3 CDK14 CDKL4 CEACAM5 CEACAM6 CEMIP CENPH CEP112 CEP78 CERS4 CFAP161 CFAP92 CILP2 CKAP2L CKB CLCF1 CLIP2 CLSTN2 CNN2 COL17A1 COL21A1 COL4A5 COL4A6 COL9A2 COPS9 CORO1A CORO2A CP CPAP CPE CRAT CREBRF CREG2 CRYBG2 CRYBG3 CSGALNACT1 CTSZ CXCL12 CYLD CYP1A1 CYP24A1 CYP26B1 DCBLD2 DCDC2 DCPH1 DDIT4 DDR1 DDX60 DGAT2 DHRS2 DHRS3 DIO2 DLG4 DLGAP3 DMKN DMPK DNAH5 DNAH7 DNAJC6 DNAL1 DNASE1L2 DOK1 DOK4 DPYD DSC2 DTX3L DTX4 DUSP1 DUSP16 DUSP4 EDARADD EDN2 EEF1AKMT1 EFCAB6 EFHD1 EFNB3 EHD2 EID1 ELF3 ELL2 ELMO3 ELP2 EMID1 ENC1 ENOX1 ENTPD1 EPAS1 EPB41L4A EPHA4 ERC2 ESPL1 ETV6 EVL FADS3 FAHD2B FAM13A FAM171A1 FAM174B FAT1 FBN1 FBN2 FBXL13 FBXO32 FCGRT FEN1 FGD6 FHL1 FKBP4 FLVCR1 FNDC3B FOSB FOXO1 FOXO4 FOXQ1 FREM2 FRK FSTL3 FUOM FURIN FUS FUT9 FZD4 FZD9 GADD45G GALE GALNT18 GCNT1 GDF15 GGT5 GJA1 GLDN GLIS3 GLRA3 GLYCTK GNAZ GNB1L GNB4 GOLM1 GPC6 GPR160 GPR37L1 GPR87 GPRIN3 GPX8 GRB7 GRHL3 GRIN3B GTF3A H1-5 H3C12 HDAC9 HDX HERC3 HJURP HK2 HLA-DQB1 HLA-DRB1 HMMR HNMT HOMER3 HPDL HPGD HS3ST5 HS6ST2 HSH2D IFI30 IFIH1 IFIT3 IGF2BP2 IGFBP3 IGFBP4 IGFBP5 IGSF11 IGSF3 IKZF3 INHBA INKA2 INPP5J INSYN1 IRF1 ISG15 ITGB6 ITPR1 ITPRID2 ITPRIPL2 JAG1 JAK2 JPH2 JUNB KATNAL1 KCNH2 KCNH3 KCNJ3 KCNJ4 KCNN4 KDSR KHK KIAA0825 KIAA1217 KIAA1549L KIF1A KIF20A KIF21B KIF9 KITLG KLF2 KLF5 KLF7 KLHDC7B KLHDC8B KLHL15 KLHL24 KLHL7 KLK6 KLRG2 KNDC1 KNSTRN KREMEN2 KRT13 KRT15 KRT16 KRT4 KRT6A KRT7 KRT80 KRT81 KRT83 KRT86 KSR2 KTN1 L3MBTL1 LAMA3 LAMB3 LAMC2 LFNG LHFPL2 LIF LIMCH1 LIPH LMBR1 LOC102723750 LOC102724250 LOC102724334 LOXL1 LOXL3 LPCAT1 LRGUK LRIG3 LRP1B LRRC15 LRRK1 LRRN2 LTBP2 LTBR LXN LYLDT1 LYNX1 LYPD1 LYSMD4 MACC1 MACF1 MACROD2 MAF MALL MALRD1 MAML2 MAOA MAP3K14 MAPK4 MB MCOLN2 MCTP1 MCTP2 MDGA2 MDK MFSD1 MGST1 MKI67 MMP16 MOB3C MPZL2 MR1 MTMR7 MUC16 MUC5B MVP MYB MYBL2 MYC MYO16 N4BP3 NAALADL2 NAB2 NAV2 NAV3 NBPF1 NCAPG2 NCMAP NDRG1 NDRG4 NECTIN3 NECTIN4 NEK11 NEK9 NEMP1 NES NEURL1 NEXMIF NFE2L3 NFIX NFKBIZ NIM1K NINJ1 NME7 NMNAT2 NPR1 NPY1R NR4A1 NRP2 NTN4 NUAK1 NXNL2 OAS1 OGFRL1 ORC1 OSGIN1 PACSIN1 PARM1 PARP10 PARP14 PARP9 PBXIP1 PCDH1 PCDH7 PCDHAC1 PCDHB11 PCDHB14 PCDHB5 PCDHB8 PCDHGA6 PDE10A PDE4D PDK1 PDLIM2 PGAP1 PGBD5 PGM2L1 PHLDB2 PHLPP1 PIK3R1 PITPNM1 PITX1 PKIB PKMYT1 PKN3 PKP3 PLCXD3 PLEKHG1 PLEKHM3 PLK1 PLPP2 PLS3 PLSCR1 PLXDC2 PLXNA2 PLXNB3 PMEPA1 PMP22 PNMA8B PNRC1 POC1A POLA2 POTEE POTEI PPARG PPARGC1A PPFIA4 PPFIBP2 PPP1R9A PRDM16 PRDM5 PRICKLE1 PRKD1 PRR15 PRR36 PRRT1B PSCA PSD3 PTGES PTPRM QPRT QSOX1 RAB27B RAB31 RAB3B RAD51 RAMP1 RAMP3 RAP2B RASD1 RASGRP1 RASSF1 RASSF7 RCN1 RECQL4 REEP2 RELB RET RFC3 RGS6 RHPN2 RIPK4 RND1 RND3 RNF125 RNF144B RNF145 RNF150 RNF170 RNF207 RNLS S100A16 S100A8 S100A9 S100P SACK1D SACK1F SALL2 SAMD12 SAMD4A SAMD9 SARDH SAT1 SATB2 SCD SCIN SCNN1A SELL SEMA3A SEMA3D SEMA3E SEMA5A SEMA6B SERHL2 SERPINA3 SERPINA5 SERPINB8 SERPINE1 SFXN2 SGO2 SH2D4A SH3GL3 SH3PXD2A SH3TC2 SHC4 SHCBP1 SHF SHH SHISA2 SHISA4 SHROOM1 SIGLEC15 SIPA1 SLC16A5 SLC25A20 SLC25A30 SLC25A45 SLC2A12 SLC37A2 SLC39A6 SLC43A2 SLC45A3 SLC4A10 SLC6A14 SLC6A17 SLC8A1 SLCO3A1 SLITRK4 SMARCD3 SMIM22 SMOX SMPD3 SORCS1 SORL1 SOX11 SOX21 SOX9 SP100 SPAG4 SPATA33 SPIRE2 SPMAP2 SPMIP5 SPNS2 SPOCK1 ST3GAL5 STAT6 STUM STXBP1 SULF1 SUSD4 SWI5 SYN3 SYNDIG1 SYNPO2 SYT10 SYT12 TBC1D19 TBX3 TCP11L2 TENM3 TENM4 TFEB TFR2 TGFBI TGM2 THEM4 THRA THRB TIMP3 TIPE1 TMC7 TMEM106C TMEM26 TMEM265 TMEM64 TMEM65 TMEM94 TMPRSS13 TMPRSS4 TMTC1 TNFAIP2 TNFAIP3 TNFAIP8 TNFRSF21 TNFSF10 TNIK TNK2 TNS3 TNS4 TOMM34 TPPP TPRN TRAK1 TRDMT1 TRIB2 TRIL TRIM14 TRIM16 TRIM2 TRIM38 TRIP6 TSKU TSPAN5 TTC9 TTK TXNIP UBE2C UNC5B UNC5C VMA21 WDR17 WFIKKN1 WLS WNT11 XKR9 YPEL2 ZBTB20 ZC3H8 ZC3HAV1L ZFP36L1 ZIC1 ZKSCAN1 ZMAT4 ZMYND11 ZNF136 ZNF319 ZNF365 ZNF423 ZNF462 ZNF511 ZNF512 ZNF561 ZNF813 ZNF827 ZSCAN18 ZWINT

Column: MOL2-16-3410-s014.docx-4-Gene_Name
Caption: sequences were synthesized by Eurogentec (Seraing, Belgium), and their sequences are listed in Table **S1**  Table S1. Primer sequences for qPCR. Table S2. Primary antibodies used for western blotting and immunocytochemistry. Table S3. Growth parameters of FIR20 and control cell lines. Table S4. Radiation sensitivity parameters of cell lines. Table S5. FIR20 enriched genes that overlap with Poste et al and Weichselbaum et al genes. Table S6. 7 high‐confidence DECs and annotations. Table S7. Published function of DECs. Table S8. Published function and clinical significance of some miRNA targets of the DECs  Click here for additional data file
Genes (28): ALDH3A1 APOL6 BST2 CD59 CEMIP CRYBG3 DDX60 DHRS2 IFIH1 IFIT3 IGFBP3 IL1R1 IL6ST ISG15 LIMCH1 MDK MX1 NAV3 OAS1 OASL PARP10 PARP14 PARP9 PLSCR1 ROBO1 TIMP3 TRIM14 TSPAN12

Column: MOL2-16-3410-s014.docx-5-gene_symbol; MOL2-16-3410-s014.docx-6-gene_symbol
Genes (6): ARHGAP26 MAN1A2 PIK3R1 PSD3 SEMA3C TNFRSF21

Column: MOL2-16-3410-s013.xlsx-FIR20vsREST_DEMs-FIR20_vs_REST_DEMs_Up
Caption: controls (PAR and AMC cells) including the shared and unique DEMs (Fig. 2D, Suppl. **data S3**)  Data S3. Extended siganture_Transcription factor analysis.xlsx  Click here for additional data file
Genes (607): ABCA1 ABCC2 ABCC3 ABCC4 ABLIM1 ABTB3 ACOT11 ACP6 ACSL1 ACYP2 ADAM19 ADAMTS7 ADAMTS9 ADCY5 ADGRF4 ADGRG5 ADM ADM2 ADORA1 AKR1C2 ALCAM ALDH1A3 ALDH3A1 ALDH3B1 ANKRD18B ANKRD24 ANKRD35 ANXA3 APOL2 APOL6 AQP3 AREG ARHGAP26 ARHGEF38 ARMCX6 ARRB1 ARRDC3 ARRDC4 ASPH ATG4A ATP1B1 ATP2B4 ATP8A1 ATP8B2 B3GNT3 B4GALT4 BBC3 BBS9 BCAS1 BCL6 BDH2 BDKRB2 BHLHE40 BHLHE41 BIK BMF BMPR1B BRWD3 BST2 BTC BTG2 C14orf132 C19orf33 C1orf115 C1orf116 C3 CALCOCO1 CALCR CALML5 CAMK2D CAPN13 CAPN2 CAPN9 CAPS CASD1 CAST CASTOR1 CAT CAVIN1 CBLB CCDC40 CCDC85A CCL28 CCNG2 CCPG1 CCSER1 CD109 CD44 CD55 CD59 CDC42EP3 CDKL4 CEACAM5 CEACAM6 CEMIP CENPV CEP126 CFAP92 CGNL1 CILP2 CITED4 CLCF1 CLDN15 CLIP2 CNN2 COBL COL17A1 COL4A5 COL4A6 CORO2A CP CPD CPE CRAT CREBRF CREG2 CRYBG2 CRYBG3 CSGALNACT1 CTSF CTSZ CYFIP2 CYLD CYP1A1 CYP24A1 DBR1 DCBLD2 DDIT4 DDR1 DDX60 DENND2C DGAT2 DHRS2 DHRS3 DIO2 DIPK1B DMGDH DMKN DMPK DNAH5 DNAH7 DNAI4 DNAJC19 DNAL1 DOCK11 DPYD DSC2 DTX3L DTX4 DUSP1 DUSP10 DUSP11 DUSP16 DUSP4 EDARADD EDN2 EFCAB6 EGFR EHHADH EIF2B2 EIF3CL ELAPOR1 ELF3 ELL2 ELMO3 ENC1 ENOX1 ENTPD1 EPAS1 EPB41L4A EPHA4 ERBB4 ERC2 ERMARD ETV5 ETV6 FAHD2B FAM13A FAM174A FAM174B FAT1 FAT4 FBN1 FBN2 FBXL13 FBXO32 FGD6 FGF13 FIGN FLRT3 FLVCR1 FMO5 FNDC3B FOSB FOXO1 FOXO4 FOXQ1 FRK FRMD4B FSTL3 FUOM FURIN FUT9 FXYD3 GADD45G GALNT18 GCNT1 GCNT4 GDF15 GJA1 GLDN GLIS3 GLRA3 GOLM1 GPC6 GPR160 GPR37 GPR37L1 GPR87 GPRIN3 GPX8 GRB7 GRHL3 GRIN3B GSN HDX HERC3 HERPUD1 HIGD1A HK2 HLA-DQB1 HLA-DRB1 HLA-DRB5 HNMT HOMER3 HOXA13 HPDL HPGD HS3ST3B1 HS3ST5 HS6ST2 HSH2D IFI30 IFIH1 IFIT3 IFT70A IGFBP3 IGFBP5 IGSF1 IGSF11 IKZF2 IKZF3 IL1R1 IL4R IL6ST INHBA IRF1 ISG15 ITGB6 ITPR1 ITPRID2 ITPRIPL2 JAG1 JPH2 JUNB KCND3 KCNN4 KCNQ4 KDSR KIAA0825 KIAA1217 KIAA1549L KIF21B KIF9 KLF2 KLF3 KLF5 KLF7 KLHDC7B KLHL24 KLHL29 KLHL7 KLK6 KLRG2 KRCC1 KRR1 KRT13 KRT15 KRT16 KRT4 KRT6A KRT6B KRT7 KRT80 KRT81 KRT83 KRT86 KTN1 L3MBTL1 LAMA3 LAMB3 LAMC2 LFNG LHFPL2 LIF LIMCH1 LIPH LOC102723750 LOC107985567 LOC728743 LOXL1 LRGUK LRIG3 LRRC15 LRRK1 LRRN2 LTBP2 LTBR LXN LYLDT1 LYPD1 LYPD3 LYSMD4 MACC1 MACROD2 MAF MAK MALL MAML2 MAOA MAP1B MAP3K14 MAPK4 MB MBP MCTP1 MCTP2 MDGA2 MDK MFSD1 MGST1 MITF MKRN2OS MOB3C MPZL2 MR1 MST1R MTURN MUC16 MUC5B MVP MX1 MYC MYO16 N4BP3 NAALADL2 NANS NAV2 NAV3 NCMAP NDRG1 NDRG4 NECTIN4 NEK11 NEK6 NEK9 NEXMIF NFE2L3 NFIX NFKBIA NFKBIZ NIM1K NME7 NPAS2 NPR1 NR4A1 NREP NRP2 NSA2 NT5C NTN4 NTSR1 NUAK1 OAS1 OASL OPN3 OTULINL PARM1 PARP10 PARP14 PARP9 PBXIP1 PCDH1 PCDH7 PCDHAC1 PCDHB11 PCDHB14 PCDHB5 PCDHB8 PCDHGA6 PDE4D PDK1 PDLIM5 PGM2L1 PHLDB2 PHLPP1 PITPNM1 PITX1 PKIB PKP3 PLCXD3 PLEKHG1 PLEKHM3 PLPP2 PLSCR1 PLXNA2 PMEPA1 PNRC1 PPARG PPFIA4 PPFIBP2 PPM1K PPP1R9A PRDM5 PRICKLE1 PRKD1 PRR15 PSCA PSD3 PTGES PTPRH PTPRM QPRT QSOX1 RAB27B RAB37 RAP2B RASD1 RASGRP1 RCN1 RDX RELB RIMS2 RIOX2 RIPK4 RMP64 RND1 RND3 RNF125 RNF144B RNF145 RNF170 RNF207 RNF7 RNLS ROBO1 RUBCNL S100A16 S100A8 S100A9 S100P SACK1F SAMD12 SAMD4A SAMD9 SASH1 SAT1 SATB2 SCD SCNN1A SELL SEMA3A SEMA3E SEMA5A SERHL2 SERPINB5 SERPINB8 SERPINE1 SGCE SH2D4A SH3GL3 SH3PXD2A SH3TC2 SHH SHROOM1 SIGLEC15 SIPA1 SKIDA1 SLAIN1 SLC16A5 SLC22A15 SLC25A20 SLC25A45 SLC25A46 SLC2A10 SLC2A12 SLC37A2 SLC43A2 SLC45A3 SLC6A14 SLC8A1 SLC9A2 SLC9A4 SLCO3A1 SLIRP SMIM10L2A SMIM22 SMOX SMPD3 SORL1 SOX2 SOX21 SOX9 SP100 SPAG4 SPATS2L SPIRE2 SPNS2 SPOCK1 ST3GAL5 ST6GALNAC2 STC2 STS STUM SUB1 SULF1 SYBU SYK SYNPO2 SYT10 TBC1D19 TBX3 TCP11L2 TENM4 TERB1 TFEB TFF1 TFG TFR2 TGFBI TGM2 THAP9 THEM4 THRB TIMP3 TK2 TLCD5 TMC7 TMEM265 TMEM94 TMPRSS13 TMPRSS4 TNFAIP2 TNFAIP3 TNFAIP8 TNFRSF21 TNFSF10 TNS3 TNS4 TP63 TPPP TRAK1 TRANK1 TRIB2 TRIM14 TRIM16 TRIM2 TRIM29 TRIM38 TRIM72 TRIP6 TSKU TSPAN1 TSPAN12 TSPAN5 TSPAN6 TTC9 TXNIP UBE2E2 ULBP1 UNC5B UNC5C WDR17 WLS WNT11 XKR9 YARS2 YPEL2 ZBTB20 ZBTB26 ZC3H8 ZCCHC10 ZFP36L1 ZIC1 ZKSCAN1 ZMAT4 ZNF136 ZNF189 ZNF319 ZNF365 ZNF385A ZNF423 ZNF462 ZNF512 ZNF561 ZNF654 ZNF827

Column: MOL2-16-3410-s013.xlsx-FIR20vsREST_DEMs-FIR20_vs_REST_DEMs_Down
Caption: controls (PAR and AMC cells) including the shared and unique DEMs (Fig. 2D, Suppl. **data S3**)  Data S3. Extended siganture_Transcription factor analysis.xlsx  Click here for additional data file
Genes (376): A4GALT AARD ABCD1 ABCG2 ACER3 ADCY1 ADD3 ADGRG6 ADRA2A ADRA2C AFAP1L2 AFF3 AHRR AK1 AKAP7 ALMS1 AMIGO2 AMPH ANKRD39 ANKS1B ANOS1 ANXA6 ARHGAP19 ARHGAP33 ARMC9 ARMCX1 ARMCX2 ARMCX4 ARSJ ASRGL1 ASS1 ATP6V1B2 B3GALT5 B4GALNT1 BAK1 BCL2 BCORL1 BIRC5 BMP8A BRAF BRCA2 CA12 CACHD1 CBY2 CCDC171 CCDC69 CCDC74A CCN5 CD320 CDAN1 CDC20 CDCA3 CDK14 CENPH CEP112 CEP72 CEP78 CERS4 CFAP161 CKAP2L CKB CLSTN2 CMTM8 COL21A1 COL9A2 COPS9 CORO1A COX6C CPAMD8 CPAP CRABP2 CSGALNACT2 CTSZ CXCL12 CYP26B1 DCDC2 DCPH1 DCX DLG2 DLG4 DLGAP3 DNAJC6 DNASE1L2 DOK1 DOK4 DRD1 EEF1AKMT1 EFHD1 EFNB3 EHD2 EID1 ELP2 EMID1 EPB41L5 EPHA3 ESPL1 EVL FADS2 FADS3 FAM171A1 FAM178B FAM234B FCGRT FEN1 FHL1 FKBP4 FLACC1 FN3K FOXRED2 FREM2 FRMD4A FUS FZD4 FZD9 GALE GDAP1 GDPD5 GGT5 GLYCTK GNAZ GNB1L GNB4 GPR176 GPRC5B GTF3A GUCY1A1 H1-5 H3C12 HDAC9 HELB HFE HIVEP3 HJURP HMCN1 HMMR HSPB8 IFI30 IGF2BP2 IGFBP4 IGSF3 INHA INKA2 INPP5J INSYN1 IRX3 JAK2 JPH1 KATNAL1 KCNE4 KCNH1 KCNH2 KCNH3 KCNJ3 KCNJ4 KCNK12 KCNK15 KCNK2 KHK KIF1A KIF20A KITLG KLHDC8B KLHL15 KNDC1 KNSTRN KREMEN2 KSR2 KYNU L1CAM LAGE3 LAMB1 LIN7A LMBR1 LOC102724250 LOC102724334 LOXL2 LOXL3 LPCAT1 LRP1B LSAMP LYNX1 MACF1 MALRD1 MAP3K8 MAPK13 MCOLN2 MGAT5B MID1 MKI67 MME MMP16 MTMR7 MYB MYBL2 MYC MYO16 N4BP3 NAB2 NBPF1 NCAPG2 NECTIN3 NEMP1 NES NEURL1 NINJ1 NKAIN1 NMNAT2 NPNT NPY1R NR4A1 NR4A2 NRXN3 NXNL2 NXPE3 OGFRL1 ORC1 OSGIN1 OVCH1 P2RY2 PACSIN1 PARVB PCED1B PCSK2 PDE10A PDLIM2 PDZD4 PER1 PGAP1 PGBD5 PGM5 PIK3R1 PKIB PKMYT1 PKN3 PLAAT3 PLK1 PLS3 PLXDC2 PLXNA4 PLXNB3 PMP22 PNMA8B POC1A POLA2 POTEE POTEI PPARGC1A PRDM1 PRDM16 PRKG1 PRR36 PRRT1B PRXL2A RAB11FIP2 RAB31 RAB3B RAD51 RAD54B RAMP1 RAMP3 RASSF1 RASSF7 RECQL4 REEP2 RET RFC3 RFTN1 RGS16 RGS22 RGS6 RHPN2 RIMS1 RIMS4 RNF150 RTN4RL1 RUNX2 SACK1D SALL2 SARDH SCAMP5 SCIN SEMA3D SEMA4C SEMA6B SERPINA3 SERPINA5 SFMBT2 SFXN2 SGCG SGO2 SGPP2 SHC4 SHCBP1 SHF SHH SHISA2 SHISA4 SKOR1 SLC16A7 SLC25A30 SLC2A14 SLC39A6 SLC4A10 SLC6A17 SLC7A5 SLCO4A1 SLITRK4 SMARCD3 SMIM5 SNX33 SOCS3 SORCS1 SOX11 SPATA33 SPMAP2 SPMIP5 ST6GAL1 STAT6 STMN3 STON1 STXBP1 SUSD4 SWI5 SYN3 SYNDIG1 SYNPO SYNPO2 SYT12 TACC2 TATDN1 TENM3 TET1 TEX14 TFPI TGFB2 TGM2 THRA TIPE1 TMEM106C TMEM121 TMEM198 TMEM255A TMEM26 TMEM64 TMEM65 TMEM94 TMT1A TMTC1 TNIK TNK2 TOMM34 TPRN TRDMT1 TRIL TRIM7 TRIM71 TTC7B TTK UBE2C UBL3 VGF VIPR2 VMA21 WFIKKN1 WIPF1 WWP1 ZC3HAV1L ZMYND11 ZNF511 ZNF608 ZNF813 ZNF827 ZNF836 ZNRF2 ZSCAN18 ZWINT

Column: MOL2-16-3410-s006.xlsx-CircRNA_up_mRNA_up_Fig7-Gene_Name; MOL2-16-3410-s006.xlsx-CircRNA_up_mRNA_up_Fig7-Gene_Name_51
Caption: were involved in GO biological processes related to development and cell differentiation (Fig. 8A–D, **Data S8**)  Data S8. CircRNAup_mRNAup_Enrichment_PPI network.xlsx  Click here for additional data file
Genes (51): ABLIM1 ACP6 ADM ALDH1A3 APOL6 AQP3 BCAS1 BHLHE41 BMPR1B C1orf116 CAPN13 CAPN2 CD109 CYLD DCBLD2 DUSP4 FBXO32 FUT9 GJA1 HLA-DRB1 HS3ST5 IGFBP5 KRT7 LAMC2 LFNG LIF LRIG3 LTBP2 NDRG1 NPR1 NRP2 PARM1 PGM2L1 PITX1 PSD3 RAP2B RIPK4 SAMD12 SEMA5A SH3PXD2A SIGLEC15 SOX9 TNFAIP2 TNFAIP3 TNS4 TRAK1 TRIM2 TRIM38 TXNIP WLS ZNF462

Column: MOL2-16-3410-s006.xlsx-CircRNA_up_mRNA_up_TFs-Genelist; MOL2-16-3410-s006.xlsx-BioProcess_STRINGDB_Fig7c-Genelist; MOL2-16-3410-s006.xlsx-KEGG_STRINGDB-Genelist_plus_pluripotency_associated_TFs; MOL2-16-3410-s006.xlsx-REACTOME_KEGG_STRINGDB-Genelist_plus_pluripotency_associated_TFs; MOL2-16-3410-s006.xlsx-GO_Bioprocesses_KEGG_STRINGDB-Genelist_plus_pluripotency_associated_TFs
Genes (61): ABLIM1 ACP6 ADM ALDH1A3 APOL6 AQP3 AR BCAS1 BHLHE41 BMPR1B C1orf116 CAPN13 CAPN2 CD109 CYLD DCBLD2 DUSP4 FBXO32 FOXP2 FUT9 GATA2 GJA1 HLA-DRB1 HS3ST5 IGFBP5 KLF4 KRT7 LAMC2 LFNG LIF LRIG3 LTBP2 NANOG NDRG1 NPR1 NRP2 PARM1 PGM2L1 PITX1 PSD3 RAP2B RIPK4 SAMD12 SEMA5A SH3PXD2A SIGLEC15 SMAD4 SOX2 SOX9 SUZ12 TNFAIP2 TNFAIP3 TNS4 TP53 TP63 TRAK1 TRIM2 TRIM38 TXNIP WLS ZNF462
